Paper: PMC11873060
Source: Rummagene, which extracts columns of genes from supplementary tables. Genes are given as human symbols even where the study used another organism, and not in the table's order.

Column: 42003_2025_7797_MOESM3_ESM.xlsx-Supplementary_Data_1-Unnamed_15
Genes (80): ABCG2, ADCY8, AKT3, ALDH1A2, AMHR2, AMPD3, ARHGEF7, ARIH2, ASTN2, ASZ1, ATF7, ATP8B1, ATXN3, BLTP1, CAMTA1, CARNS1, CCDC71, CENPK, CREB1, DENND4B, EIF2AK3, EIF2B4, EPS15, FOXO3, HAPLN1, IGFBP3, IHO1, INTS1, IP6K2, MYCL, MYF5, MYOM1, NCKIPSD, NEBL, OSTN, OVOL2, PAPPA, PARPBP, PAX3, PCNX2, PDIA6, PHLDA1, PNLDC1, PNPLA3, PPARGC1A, PPP2R5B, PPWD1, PRDM2, PRDM4, PREX1, PRKD3, PRKRA, PRPF18, PSMD6, PTPRT, QARS1, QSOX2, RAB13, RABGAP1L, RAD23B, RASGRF2, RASGRP3, RBM14, SGTB, SHLD3, SLC39A8, SP1, TARBP2, TBC1D9B, TLL1, TRAPPC13, TRIM23, TRIM32, TTC39A, TTK, UBAP2L, USP19, VCAN, WASHC3, WDR6

Column: 42003_2025_7797_MOESM4_ESM.xlsx-Supplementary_Data_2-Unnamed_1; 42003_2025_7797_MOESM5_ESM.xlsx-Supplementary_Data_3-Unnamed_1
Genes (7): DISP1, DPYSL2, EP300, PRKRA, PRUNE2, SCUBE2, TTK

Column: 42003_2025_7797_MOESM11_ESM.xlsx-Supplementary_Data_9-Unnamed_1
Genes (60): ABCG2, ADCY8, ALDH1A2, AMHR2, AMPD3, ARHGEF7, ARIH2, ASZ1, ATF7, ATP8B1, ATXN3, BLTP1, CAMTA1, CARNS1, CENPK, CREB1, DENND4B, EIF2B4, IGFBP3, IHO1, INTS1, IP6K2, MYF5, MYOM1, NEBL, OSTN, OVOL2, PCNX2, PDIA6, PHLDA1, PNLDC1, PNPLA3, PPARGC1A, PPP2R5B, PPWD1, PRDM2, PRDM4, PREX1, PRKD3, PRKRA, PRPF18, PSMD6, PTPRT, QARS1, QSOX2, RABGAP1L, RAD23B, RASGRF2, RASGRP3, RBM14, SGTB, SHLD3, SP1, TARBP2, TBC1D9B, TLL1, TRAPPC13, TRIM23, TTK, USP19

Column: 42003_2025_7797_MOESM12_ESM.xlsx-Supplementary_Data_10-Unnamed_17; 42003_2025_7797_MOESM12_ESM.xlsx-Supplementary_Data_10-Unnamed_18
Genes (8): PAPPA, PARPBP, PAX3, PPARGC1A, PSMD6, SLC39A8, VCAN, WASHC3
